Paper: PMC2714152
Gene lists read by software from the paper's tables and supplementary files (Rummagene). Names were converted to human gene symbols, whatever the organism studied; row order is not kept.

Column: ar2741-S3.xls-All_genes_summary-Gene_ID
Caption: Table 7 presents the top **3**  Additional data file 3Excel file containing a spreadsheet of the rank order for all protease genes assayed by the LogitBoost-NR algorithm and the Wilcoxon test  Click here for file
Genes (525): ABHD12, ABHD12B, ABHD13, ABHD17A, ABHD17B, ABHD17C, ABHD4, ABHD5, ACE, ACE2, ACR, ACY1, ACY3, ADAM10, ADAM11, ADAM12, ADAM15, ADAM17, ADAM18, ADAM19, ADAM2, ADAM20, ADAM21, ADAM22, ADAM23, ADAM28, ADAM29, ADAM30, ADAM32, ADAM33, ADAM7, ADAM8, ADAM9, ADAMDEC1, ADAMTS1, ADAMTS10, ADAMTS12, ADAMTS13, ADAMTS14, ADAMTS15, ADAMTS16, ADAMTS17, ADAMTS18, ADAMTS19, ADAMTS2, ADAMTS20, ADAMTS3, ADAMTS4, ADAMTS5, ADAMTS6, ADAMTS7, ADAMTS8, ADAMTS9, AEBP1, AFG3L2, AGA, AGBL2, AGBL3, AGBL4, AGBL5, AGTPBP1, AMZ1, AMZ2, ANPEP, AOPEP, APEH, ASPA, ASRGL1, ASTL, ATG4A, ATG4C, ATG4D, ATXN3, AZU1, BACE1, BACE2, BAP1, BLMH, BMP1, BRCC3, C1R, C1RL, C1S, C2, CAD, CAPN1, CAPN10, CAPN11, CAPN12, CAPN13, CAPN14, CAPN15, CAPN2, CAPN3, CAPN5, CAPN6, CAPN7, CAPN9, CASP1, CASP10, CASP14, CASP2, CASP3, CASP4, CASP5, CASP6, CASP7, CASP8, CASP9, CELA2A, CELA2B, CELA3A, CELA3B, CFB, CFD, CFI, CFLAR, CLPP, CMA1, CNDP1, CNDP2, COPS5, COPS6, CORIN, CPA1, CPA2, CPA3, CPA4, CPA5, CPA6, CPB1, CPB2, CPD, CPE, CPM, CPN1, CPO, CPQ, CPVL, CPXM1, CPXM2, CPZ, CRMP1, CTRC, CTRL, CTSA, CTSB, CTSC, CTSD, CTSE, CTSF, CTSG, CTSH, CTSK, CTSL, CTSO, CTSS, CTSV, CTSW, CTSZ, CYLD, DDI1, DDI2, DHH, DNPEP, DPEP1, DPEP2, DPEP3, DPP10, DPP3, DPP4, DPP6, DPP7, DPP8, DPP9, DPYS, DPYSL2, DPYSL3, DPYSL4, DPYSL5, ECE1, ECE2, ECEL1, EIF3F, EIF3H, ELANE, ENPEP, EPHX1, EPHX4, ERAP1, ERAP2, ERMP1, ESPL1, F10, F11, F12, F2, F7, F9, FAP, FOLH1, FURIN, GFPT1, GFPT2, GGH, GGT1, GGT6, GGT7, GGTLC1, GGTLC2, GZMA, GZMB, GZMH, GZMK, GZMM, HABP2, HGF, HGFAC, HM13, HP, HPN, HPR, HSP90AA1, HSP90AB1, HSP90B1, HTRA1, HTRA2, HTRA3, HTRA4, IDE, IHH, IMMP1L, IMMP2L, INPP5E, JOSD2, KEL, KLK1, KLK10, KLK11, KLK12, KLK13, KLK14, KLK15, KLK2, KLK3, KLK4, KLK5, KLK6, KLK7, KLK8, KLKB1, LACTB, LAP3, LGMN, LMLN, LNPEP, LOC102724197, LONP1, LONP2, LPA, LTA4H, LTF, LVRN, MALT1, MASP2, MBTPS1, MBTPS2, MEP1A, MEP1B, MEST, METAP1, METAP1D, METAP2, MIPEP, MME, MMEL1, MMP1, MMP10, MMP11, MMP12, MMP13, MMP14, MMP15, MMP16, MMP17, MMP19, MMP2, MMP20, MMP21, MMP23B, MMP24, MMP25, MMP26, MMP27, MMP28, MMP3, MMP7, MMP8, MMP9, MPND, MST1, MYSM1, NAALAD2, NAALADL1, NAALADL2, NAPA, NLN, NPEPL1, NPEPPS, NRDC, NRIP2, NRIP3, NUP98, OMA1, OSGEP, OSGEPL1, OTUB1, OTUB2, OTUD1, OTUD3, OTUD4, OTUD5, OTUD6A, OTUD6B, OTUD7A, OTUD7B, OVCH1, OVCH2, PA2G4, PAN2, PAPPA, PAPPA2, PARK7, PARL, PCSK1, PCSK2, PCSK4, PCSK5, PCSK6, PCSK7, PCSK9, PEPD, PGC, PHEX, PIGK, PIP, PITRM1, PLAT, PLAU, PLG, PM20D2, PMPCB, PPAT, PRCP, PREP, PREPL, PROC, PROZ, PRPF8, PRSS1, PRSS12, PRSS16, PRSS21, PRSS22, PRSS23, PRSS27, PRSS3, PRSS33, PRSS35, PRSS36, PRSS38, PRSS48, PRSS50, PRSS54, PRSS8, PRTN3, PSEN1, PSEN2, PSMA1, PSMA2, PSMA3, PSMA4, PSMA5, PSMA6, PSMA7, PSMA8, PSMB1, PSMB10, PSMB11, PSMB2, PSMB3, PSMB4, PSMB5, PSMB6, PSMB7, PSMB8, PSMB9, PSMD14, PSMD7, QPCT, QPCTL, RCE1, RELN, REN, RHBDD1, RHBDD2, RHBDF1, RHBDF2, RHBDL1, RHBDL2, RHBDL3, RNPEP, RNPEPL1, SCPEP1, SEC11A, SEC11C, SENP1, SENP2, SENP3, SENP5, SENP6, SENP7, SENP8, SHH, SPG7, SPPL2A, SPPL2B, SPPL2C, SPPL3, ST14, STAMBP, SUPT16H, TAF2, TASP1, TFR2, TFRC, THOP1, TINAG, TINAGL1, TLL1, TLL2, TMPRSS11B, TMPRSS11D, TMPRSS11E, TMPRSS12, TMPRSS13, TMPRSS15, TMPRSS2, TMPRSS3, TMPRSS5, TMPRSS6, TMPRSS9, TNFAIP3, TPP1, TPP2, TPSAB1, TPSD1, TPSG1, TRAP1, TRHDE, TYSND1, UCHL1, UCHL3, UCHL5, UQCRC1, UQCRC2, USP1, USP10, USP11, USP12, USP13, USP14, USP15, USP16, USP17L2, USP18, USP19, USP2, USP20, USP21, USP24, USP25, USP26, USP27X, USP28, USP29, USP3, USP30, USP31, USP32, USP33, USP34, USP35, USP36, USP37, USP38, USP39, USP4, USP40, USP42, USP43, USP44, USP45, USP46, USP47, USP48, USP49, USP5, USP50, USP51, USP53, USP54, USP6, USP7, USP8, USP9X, USP9Y, VCPIP1, XPNPEP1, XPNPEP2, XPNPEP3, YME1L1, YOD1, ZMPSTE24, ZRANB1

Column: ar2741.nxml--Gene_symbol
Caption: Table **7**  Ranking of genes using the LogitBoost-NR algorithm compared with the Wilcoxon testBACE1CTSKCTSZMMP3MMP11ADAM22ADAMTS2CAPN2MMP23AADAMTS1TLL1NPEPL1CTSOCAPN6CAPN1NPEPPSCTSHBMP1NRIP2MMP16C2AUTL2CTSDCFIPROCLCPZUSP19MMP2SPPL2BHTRA1
Genes (29): ADAM22, ADAMTS1, ADAMTS2, ATG4A, BACE1, BMP1, C2, CAPN1, CAPN2, CAPN6, CFI, CPZ, CTSD, CTSH, CTSK, CTSO, CTSZ, HTRA1, MMP11, MMP16, MMP2, MMP23B, MMP3, NPEPL1, NPEPPS, NRIP2, SPPL2B, TLL1, USP19

Column: ar2741-S2.xls-Asp-Gene_ID
Caption: is included as an indication of expression level (as discussed above). Eight genes (IHH, ADAM**2**)  Additional data file 2Excel file containing a spreadsheet of expression data for all protease genes assayed (median threshold cycle (Ct) of NOF and OA, fold difference and P values)  Click here for file
Genes (19): BACE1, BACE2, CTSD, CTSE, DDI1, DDI2, HM13, NAPA, NRIP2, NRIP3, PGC, PIP, PSEN1, PSEN2, REN, SPPL2A, SPPL2B, SPPL2C, SPPL3

Column: ar2741-S2.xls-Cys-Gene_ID
Genes (143): ATG4A, ATG4C, ATG4D, ATXN3, BAP1, BLMH, CAPN1, CAPN10, CAPN11, CAPN12, CAPN13, CAPN14, CAPN15, CAPN2, CAPN3, CAPN5, CAPN6, CAPN7, CAPN8, CAPN9, CASP1, CASP10, CASP14, CASP2, CASP3, CASP4, CASP5, CASP6, CASP7, CASP8, CASP9, CFLAR, CTSB, CTSC, CTSF, CTSH, CTSK, CTSL, CTSO, CTSS, CTSV, CTSW, CTSZ, CYLD, DHH, ESPL1, GFPT1, GFPT2, GGH, IHH, JOSD2, LGMN, MALT1, OTUB1, OTUB2, OTUD1, OTUD3, OTUD4, OTUD5, OTUD6A, OTUD6B, OTUD7A, OTUD7B, PAN2, PARK7, PGPEP1, PIGK, PPAT, SCRN1, SCRN2, SCRN3, SENP1, SENP2, SENP3, SENP5, SENP6, SENP7, SENP8, SHH, TINAG, TINAGL1, TNFAIP3, TRHDE, UCHL1, UCHL3, UCHL5, UFSP1, UFSP2, USP1, USP10, USP11, USP12, USP13, USP14, USP15, USP16, USP17L2, USP18, USP19, USP2, USP20, USP21, USP22, USP24, USP25, USP26, USP27X, USP28, USP29, USP3, USP30, USP31, USP32, USP33, USP34, USP35, USP36, USP37, USP38, USP39, USP4, USP40, USP42, USP43, USP44, USP45, USP46, USP47, USP48, USP49, USP5, USP50, USP51, USP53, USP54, USP6, USP7, USP8, USP9X, USP9Y, VCPIP1, YOD1, ZRANB1

Column: ar2741-S2.xls-Metallo-Gene_ID
Genes (188): ACE, ACE2, ACY1, ACY3, ADAM10, ADAM11, ADAM12, ADAM15, ADAM17, ADAM18, ADAM19, ADAM2, ADAM20, ADAM21, ADAM22, ADAM23, ADAM28, ADAM29, ADAM30, ADAM32, ADAM33, ADAM7, ADAM8, ADAM9, ADAMDEC1, ADAMTS1, ADAMTS10, ADAMTS12, ADAMTS13, ADAMTS14, ADAMTS15, ADAMTS16, ADAMTS17, ADAMTS18, ADAMTS19, ADAMTS2, ADAMTS20, ADAMTS3, ADAMTS4, ADAMTS5, ADAMTS6, ADAMTS7, ADAMTS8, ADAMTS9, AEBP1, AFG3L2, AGBL2, AGBL3, AGBL4, AGBL5, AGTPBP1, AMZ1, AMZ2, ANPEP, AOPEP, ASPA, ASTL, ATP23, BMP1, BRCC3, CAD, CNDP1, CNDP2, COPS5, COPS6, CPA1, CPA2, CPA3, CPA4, CPA5, CPA6, CPB1, CPB2, CPD, CPE, CPM, CPN1, CPO, CPQ, CPXM1, CPXM2, CPZ, CRMP1, DNPEP, DPEP1, DPEP2, DPEP3, DPP3, DPYS, DPYSL2, DPYSL3, DPYSL4, DPYSL5, ECE1, ECE2, ECEL1, EIF3F, EIF3H, ENPEP, ERAP1, ERAP2, ERMP1, FOLH1, IDE, INPP5E, KEL, LAP3, LMLN, LNPEP, LTA4H, LVRN, MBTPS2, MEP1A, MEP1B, METAP1, METAP1D, METAP2, MIPEP, MME, MMEL1, MMP1, MMP10, MMP11, MMP12, MMP13, MMP14, MMP15, MMP16, MMP17, MMP19, MMP2, MMP20, MMP21, MMP24, MMP25, MMP26, MMP27, MMP28, MMP3, MMP7, MMP8, MMP9, MPND, MYSM1, NAALAD2, NAALADL1, NAALADL2, NLN, NPEPL1, NPEPPS, NRDC, OMA1, OSGEP, OSGEPL1, PA2G4, PAPPA, PAPPA2, PEPD, PHEX, PITRM1, PM20D2, PMPCB, PRPF8, PSMD14, PSMD7, QPCT, QPCTL, RCE1, RNPEP, RNPEPL1, SPG7, STAMBP, STAMBPL1, SUPT16H, TAF2, TFR2, TFRC, THOP1, TLL1, TLL2, TRHDE, UQCRC1, UQCRC2, XPNPEP1, XPNPEP2, XPNPEP3, YME1L1, ZMPSTE24

Column: ar2741-S2.xls-Serine-Gene_ID
Genes (167): ABHD12, ABHD12B, ABHD13, ABHD17A, ABHD17B, ABHD17C, ABHD4, ABHD5, ACR, APEH, AZU1, C1R, C1RL, C1S, C2, CELA2A, CELA2B, CELA3A, CELA3B, CFB, CFD, CFI, CLPP, CMA1, CORIN, CPVL, CTRB1, CTRC, CTRL, CTSA, CTSG, DPP10, DPP4, DPP6, DPP7, DPP8, DPP9, ELANE, EPHX1, EPHX4, F10, F11, F12, F2, F7, F9, FAP, FURIN, GZMA, GZMB, GZMH, GZMK, GZMM, HABP2, HGF, HGFAC, HP, HPN, HPR, HSP90AA1, HSP90AB1, HSP90B1, HTRA1, HTRA2, HTRA3, HTRA4, IMMP1L, IMMP2L, KLK1, KLK10, KLK11, KLK12, KLK13, KLK14, KLK15, KLK2, KLK3, KLK4, KLK5, KLK6, KLK7, KLK8, KLK9, KLKB1, LACTB, LONP1, LONP2, LPA, LTF, MASP2, MBTPS1, MEST, MST1, NUP98, OVCH1, OVCH2, PARL, PCSK1, PCSK2, PCSK4, PCSK5, PCSK6, PCSK7, PCSK9, PLAT, PLAU, PLG, PRCP, PREP, PREPL, PROC, PROZ, PRSS1, PRSS12, PRSS16, PRSS2, PRSS21, PRSS22, PRSS23, PRSS27, PRSS3, PRSS33, PRSS35, PRSS36, PRSS37, PRSS38, PRSS48, PRSS50, PRSS53, PRSS54, PRSS8, PRTN3, RBP3, RELN, RHBDD1, RHBDD2, RHBDF1, RHBDF2, RHBDL1, RHBDL2, RHBDL3, SCPEP1, SEC11A, SEC11C, ST14, TMPRSS11A, TMPRSS11B, TMPRSS11D, TMPRSS11E, TMPRSS11F, TMPRSS12, TMPRSS13, TMPRSS15, TMPRSS2, TMPRSS3, TMPRSS4, TMPRSS5, TMPRSS6, TMPRSS7, TMPRSS9, TPP1, TPP2, TPSAB1, TPSD1, TPSG1, TRAP1, TYSND1

Column: ar2741-S2.xls-Thr-Gene_ID
Genes (28): AGA, ASRGL1, GGT1, GGT6, GGT7, GGTLC1, GGTLC2, LOC102724197, PSMA1, PSMA2, PSMA3, PSMA4, PSMA5, PSMA6, PSMA7, PSMA8, PSMB1, PSMB10, PSMB11, PSMB2, PSMB3, PSMB4, PSMB5, PSMB6, PSMB7, PSMB8, PSMB9, TASP1
